Paper: PMC5823595
Source: Rummagene, which extracts columns of genes from supplementary tables. Genes are given as human symbols even where the study used another organism, and not in the table's order.

Column: oncotarget-09-8311.nxml--Nearest_gene
Caption: Detailed information about selected SNPs and their associations with glioma risk across dataset1 and **2**  Seven independent SNPs for model development in dataset3TERTTMEM25PHLDB1ZGPATSLC2A4RG
Genes (5): PHLDB1, SLC2A4RG, TERT, TMEM25, ZGPAT
